Paper: PMC9753980
Gene lists read by software from the paper's tables and supplementary files (Rummagene). Names were converted to human gene symbols, whatever the organism studied; row order is not kept.

Column: fphar-13-949713.nxml--Source_gene; fphar-13-949713.pdf-4-Source_gene
Caption: 1D. In these samples, ten molecules of circRNA were up-regulated, and one was down-regulated (**Table 2**)  11 differently expressed circRNAs in osccNRIP1CYP24A1APBB2PRKAR1BTBC1D14ZNFX1TCONS_00015354NMRAL1CEP192HEATR7ASPATA6
Genes (10): APBB2 CEP192 CYP24A1 MROH1 NMRAL1 NRIP1 PRKAR1B SPATA6 TBC1D14 ZNFX1

Column: Table1.XLSX-multi_Cox-id; Table4.DOCX-0-gene
Caption: Click here for additional data file
Genes (7): BCAM DDIT4 DEPDC1 GOT1 HAUS6 KLHL14 LASP1

Column: Table2.DOCX-0-Gene
Caption: Click here for additional data file
Genes (61): ABL2 ADAM10 ADAMTS19 ATP6V1C1 BCAM BCAT1 BEND7 CDH13 CDK6 CLVS2 CRY2 CTNND2 DCBLD2 DDIT4 DEPDC1 DPP10 ENO2 ETV1 FAM91A1 FBXO5 GFRA1 GOT1 HAS2 HOXD13 IGF1R ITGA5 ITPR1 KIT KLHL14 LASP1 LRP12 MGAT4A MPC1 MYBL1 MYO10 MYO5B NR3C2 ONECUT2 PIEZO1 PLIN1 PRKAA2 RAB3B RAB3C RBM24 SASH1 SATB1 SCN8A SHC1 SHROOM3 SLC16A1 SLC16A7 SPOCK1 TCEA3 TFRC TGFBR1 THSD4 TMEM47 TRDN TRIM71 ZNF43 ZNF492
